Paper: PMC10825849
Gene lists read by software from the paper's tables and supplementary files (Rummagene). Names were converted to human gene symbols, whatever the organism studied; row order is not kept.

Column: vdae004_suppl_supplementary_tables_s1-s7.docx-2-1
Genes (28): ASCL1, BAMBI, C1QL4, CA2, CCK, CLDN1, CLIC6, COL1A2, CTSV, DDIT4L, ENPP2, FABP7, GNG3, HES5, LUM, MSX1, MT3, NNAT, OCA2, OTX2, PCP4, POU3F2, PTPRZ1, SLC13A4, STMN4, TPD52L1, TTR, TUBB2B

Column: vdae004_suppl_supplementary_tables_s1-s7.docx-2-5
Genes (26): ADGRE5, ASCL1, CALML4, CLIC6, CYB5R2, ENPP2, GLI2, HTR2C, KIF21A, MITF, OSBPL6, PLOD1, POU3F2, PRPH, PSD3, RSU1, SEC24D, SHC1, SLC13A4, SLC6A20, SNX25, STRIP2, TNFRSF1A, TPD52L1, TRPM3, TYR
